Paper: PMC11651201
Gene lists read by software from the paper's tables and supplementary files (Rummagene). Names were converted to human gene symbols, whatever the organism studied; row order is not kept.

Column: ACN3-11-3255-s005.xlsx-PCDvsOC-gene_name
Genes (74): PLEC, NR3C1, RC3H2, CAPRIN1, BAZ2A, ASH1L, YWHAG, UBR4, MAP1B, KMT2C, SETD5, SRRM2, CAND1, CHD4, FLNA, EIF4G1, FAM120A, NUP153, ARIH1, VCPIP1, ZBTB20, FAT1, TNPO1, BIRC6, PABPC1, TNRC6A, MACF1, QSER1, CHD9, NFAT5, ANKHD1-EIF4EBP3, HIPK2, KMT2D, SON, KMT2A, TAOK1, FN1, MED13L, SYNCRIP, TNRC6B, CNOT1, NUFIP2, AP1G1, PRPF8, HSP90AB1, IPO7, WNK1, MED13, HECTD1, AGO2, DST, ANKRD52, CCND1, ATP2A2, ADNP, PRRC2C, DHX15, NOTCH2, SMG1, MYCBP2, CLTC, SPTBN1, SPEN, LCOR, ATXN1L, CKAP5, ARID1A, CELF1, DYRK1A, SP1, UBAP2L, DYNC1H1, HUWE1, EIF4G2

Column: ACN3-11-3255-s005.xlsx-PCDvsHC-gene_name
Genes (76): CANX, UBR4, RPRD2, SON, EIF4G2, TAOK1, BTBD7, CELF1, ZBTB20, HERC1, TNPO1, PRRC2C, NFAT5, NOTCH2, AGO2, BAZ2A, BIRC6, UBE4A, TNRC6A, CAPRIN1, KMT2C, MED13L, RFX7, ZFHX3, CLTC, KMT2A, SPEN, HIPK2, KMT2D, HECTD1, TET3, SLC7A5, DICER1, TTN, THBS1, QSER1, CAND1, LCOR, HIF1A, UBR5, MAP1B, PRPF8, ATP2A2, BMPR2, CNOT1, NUP153, TNRC6B, IPO7, AFF4, DCBLD2, ATP2B1, NUFIP2, PRKDC, SMG1, SBNO1, ARID1A, HUWE1, DYRK1A, VCPIP1, MED13, NR3C1, CCNT2, MACF1, FAT1, DYNC1H1, SPTBN1, CKAP5, DST, ANKRD17, CHD9, ADNP, FN1, SP1, ASH1L, SETD5, CCND2

Column: ACN3-11-3255-s005.xlsx-OCvsHC-gene_name
Genes (95): ALAS1, PRPF8, APLP2, MKNK2, UGCG, ANKRD52, CANX, TTN, ADAM19, AMD1, BCL2, ABHD18, ADNP, NFE2L1, ADAM10, ALG11, ACTN1, PLEC, AGO1, ALG10B, AKIRIN2, ACAD8, ALCAM, AGO2, HMGA2, ATP5F1B, ATF4, ACBD3, ADK, AFF4, ARHGAP23, KMT2C, UBQLN1, SPEN, ACBD5, IREB2, AARS1, ACIN1, BMP2, ADGRL2, MLEC, MGAT2, AAR2, AGO3, DYNC1H1, AFF2, BMPR2, CNOT1, ACTG1, AMMECR1L, NUFIP2, VCPIP1, CBX1, ALAD, ALG9, ABTB2, SECISBP2L, ADAM17, AMBRA1, ACVR2A, MED13L, MYH9, ABL1, AMMECR1, UBA1, TUBB, FN1, ACVR2B, EEF2, HTT, AHCYL2, ABCA1, ACTL6A, AMIGO2, ALDH9A1, ATP2A2, ADAM9, AAK1, ADAR, CSDE1, ACTN4, ACSL4, BIRC6, NR1D2, ALG10, MED13, ATXN7L3, ACTB, BAZ2A, ALG3, SPTBN1, ANKRD11, AGFG1, ARID1A, GSK3B
